Gene lists read by software from the paper's tables and supplementary files (Rummagene). Names were converted to human gene symbols, whatever the organism studied; row order is not kept.

Genes (10): KMT2C, TRRAP, RELN, KALRN, PKHD1, DNAH9, DNAH8, SYNE1, SYNE2, TG
Column: 1687-4153-2012-15.nxml--Gene_name
Caption: extracellular matrix and focal adhesion in the list of most disrupted genes (see Tables **2**)  Most disrupted genes across the ovarian cancer and glioblastoma cancer data setsKALRNMTORTGPAPPA2SYNE1TRIOCACNA2D3TECTAANK1CIT

Genes (10): CACNA2D3, CIT, TG, KALRN, TRIO, SYNE1, MTOR, PAPPA2, TECTA, ANK1
Column: 1687-4153-2012-15.nxml--Gene_name_1

Paper: PMC3605143
